Gene lists read by software from the paper's tables and supplementary files (Rummagene). Names were converted to human gene symbols, whatever the organism studied; row order is not kept.

Genes (239): RPL6, CCNL1, MT-ND5, HSPA1A, RPL39, IL32, RPL10, UBALD2, H4C3, IFI30, SH3BGRL3, RBM39, RPS4Y1, ARGLU1, PFN1, FMNL1, FOS, NKG7, RPL38, RPL17, REL, S100A4, EGR1, MYL12B, RHOB, EIF1, JUND, IFITM2, TUBA1A, PRDM2, SRRM2, PTPRC, GPR183, HBEGF, RPL36A, RPS29, RPL34, PMAIP1, HSPA5, DUSP2, CXCR4, TNFSF10, DDX3X, HLA-DRB5, B2M, PLEK, BTG1, PPP1R15A, ID2, BCL2A1, DUSP1, NFKBIA, JUN, RPL23, IL3RA, LITAF, LTA4H, COTL1, MYL6, RPS10, FGFBP2, RGS2, AREG, CEBPD, SH3BP2, S1PR4, ZFP36L1, RPS26, MT-ATP6, GPX1, LRRK2, IL7R, RPS15A, RPL36, RPL41, ZFP36, CHCHD2, POLR2J3, DDX3Y, SOCS3, IRF1, LAPTM5, GIMAP4, TPM3, CLEC12A, DUSP6, GIMAP7, TXNIP, RPL28, EIF5, GZMK, H3-3B, MT-ND4, GZMB, IER2, PLAAT4, LUC7L3, CD69, DIP2A, LTB, HOPX, SETD2, ZFP36L2, ACTB, CYBA, TPT1, TMEM176B, NCOR2, EIF2S3, USP15, AHNAK, NR4A1, DYNLL1, PSAP, KLRB1, GIMAP1, EREG, RPL32, PTMA, S100B, MAP3K8, CD52, S100A11, HLA-C, KLRD1, MYOM2, RIPOR2, CD36, SYNE2, TSC22D3, CXCL8, MT-CO2, HLA-DQA2, FYB1, CTSD, RPS2, RPL13, RPS19, TMSB4X, CX3CR1, CEBPB, DDX17, PTGS2, RPS18, MT-CYB, CD2, IGSF6, NAMPT, RPL18A, IFITM3, HES4, PLAUR, NKTR, NINJ1, TCL1A, IRS2, SRSF7, RSRP1, STK17B, PRRC2C, GNLY, FCER1G, S100A8, RIOK3, JUNB, G0S2, IER3, C3AR1, PABPC1, RPL11, HLA-DQB1, RPS8, PNISR, COX8A, HSPA8, PIK3R1, RAB11FIP1, BCLAF1, HIF1A, EEF1A1, MT-CO3, CCL3, TRA2B, KLF6, ISG15, NOSIP, IFI6, EZR, LY6E, NCF1, CDKN2D, MT2A, MT-ND6, DNAJB1, CFD, CDKN1A, MT-ND3, BTG2, VCAN, TNFAIP3, MS4A7, SERF2, RPL8, SRSF5, ZEB2, EIF4A2, RPS6, LGALS2, TRMT112, GZMH, ACTG1, SGK1, SLC2A3, RPS27, MT-ATP8, SYNE1, PNN, TMSB10, ARL4C, CMC1, CTSS, AKAP13, MT-ND1, LGALS1, NR4A2, NABP1, SRGN, CCL4, GABARAPL1, RPS27A, RPL13A, DDX5, BTF3, PTGDS, HERPUD1, HNRNPDL, POU2F2, JCHAIN, RPS23
Column: Table_4.xlsx-DEGenes-Gene
Caption: Click here for additional data file

Genes (218): TNFAIP3, RETN, CALM1, HLA-C, S100A4, MT-CO1, CCL4, RORA, RPS3A, YWHAB, UBB, UBL5, CFL1, HLA-DRB1, IFNG, RPS5, SMCHD1, RPS21, TTN, ALOX5AP, ACTR2, ISG20, CTSD, CORO1A, ARPC1B, CD99, PPP1CA, CST7, SPTAN1, RPS12, CHCHD2, H3-3B, MYL6, RPLP2, CD3D, RPL36, CD2, MT-ATP6, IL7R, HMGN1, LSP1, CAPZB, RPL34, NCOR2, C12orf75, MT-CO3, IQGAP1, HLA-DRA, ADGRE1, S100A10, CD52, HLA-A, RPL38, TPM3, RPS28, TXNIP, ATP2B1, HLA-E, HLA-B, MT-ND3, VIM, RPL22, DUSP1, S100A11, TOMM7, RPL5, ANXA5, RPS18, RPL10A, RPL13A, HLA-DQB1, RPL37A, KLF2, S100A6, RPS20, NIBAN1, RPL37, RPL13, CD74, MT-CYB, PRDX1, PLAC8, RPS29, MT-CO2, ARID5B, HLA-DRB5, JUNB, CLIC1, RPS11, CCL4L2, CCL3, GSTK1, EEF1B2, GZMA, MYL12A, RPL32, MT1X, PSMB9, RPL17, RPL23, DYNLL1, JUN, RPL9, MT-ND6, TMSB4X, SAT1, RPL27A, NKG7, SRGN, UQCRB, SUMO2, ARL4C, RPL36A, CXCR4, RPS27, UBC, DOK2, JUND, FLNA, OAZ1, GLRX, RPL12, NR4A2, FTH1, GBP5, AHNAK, FXYD5, RPS9, RPL39, SUB1, IL10RA, IER2, COX5B, PMAIP1, B2M, LGALS1, COTL1, RPS8, GAPDH, TTC39C, RPL35A, CDA, ITGB1, ARHGDIB, MYL12B, PSMA7, PSMB8, ANXA2, RPS15A, DUSP2, TAGLN2, SH3BGRL3, MT-ND4, TLE5, FCER1G, EIF1, FOS, RPS14, RPS13, HLA-DPB1, BTG2, COXFA4, RPL31, RPS10, AIF1, TSPO, ARPC3, TXN, PFN1, ATM, FCAR, RPS16, GZMH, ACTB, EZR, TPT1, RPS19, EVL, HLA-DPA1, USP15, KLF6, RPL21, GZMK, H3-3A, CTSC, RPL41, TCF7, RPS17, TSC22D3, IL32, RPL30, TNF, FGFBP2, FOSB, EIF3E, PRDM1, RPS27A, ARPC2, EMP3, GMFG, LGALS3, MT-ND2, SYNE2, RGS1, H2AZ1, RPL7, RPS26, RPS4Y1, MT-ND5, CRIP1, CARD16, TMSB10, CD53, LTB, PARP14, RPS6, ACTG1, CYBA
Column: Table_5.xlsx-Genes-Gene
Caption: Click here for additional data file

Paper: PMC8924042
